Paper: PMC7298268
Source: Rummagene, which extracts columns of genes from supplementary tables. Genes are given as human symbols even where the study used another organism, and not in the table's order.

Column: BMRI2020-2496582.nxml--Gene
Caption: expression with key immune checkpoints was subsequently investigated. As shown in Figure 6 and **Table 3**  Association of PD-1, PD-L1, and PD-L2 with expression of key immune biomarkersrCD28CD80CD86CTLA4RGMBCD58CD27CD70HLA-ACD74
Genes (10): CD27 CD28 CD58 CD70 CD74 CD80 CD86 CTLA4 HLA-A RGMB
